Source: Rummagene, which extracts columns of genes from supplementary tables. Genes are given as human symbols even where the study used another organism, and not in the table's order.

Genes (50): ABCB1, ABCC2, ABCG2, ACACA, ACE, ADAMTS4, ADIPOQ, ADORA2A, ADORA3, ADRA1A, ADRA2B, ADRB2, ADRB3, AHR, AHSA1, AKT1, ALDH2, ALOX5, ALOX5AP, AMD1, APOE, APP, AR, ASAH1, BACE2, BAK1, BAX, BCHE, BCL2, BCL2L1, BIRC5, BMP2, BRAF, CA2, CA3, CALM3, CASP3, CASP7, CASP8, CASP9, CASR, CAT, CAV1, CCL2, CCNB1, CCND1, CCR1, CD40LG, CDK1, CDK2
Column: medi-102-e35973-s011.docx-0-targets_name

Genes (50): CDK4, CDK5R1, CDKN1A, CDKN2A, CHEK2, CHRM3, CHRNA7, CHUK, CLDN1, CLDN4, CNR1, CNR2, COL1A1, COL2A1, CRHR1, CRP, CSK, CTSD, CXCL10, CXCL11, CXCL2, CXCL8, CXCR1, CXCR3, CYP19A1, CYP1A1, CYP1A2, CYP3A4, DPEP1, DPP4, DRD2, DRD5, DUSP1, DYRK1A, E2F2, EGF, EGFR, EGLN1, EIF2AK3, ERBB2, ERBB3, ESR1, ESR2, F10, F2, F3, FGF1, FGF2, FGFR1, FLG
Column: medi-102-e35973-s011.docx-0-targets_name_1

Genes (50): FLT1, FLT3, FN1, FOS, FOSL1, GABBR1, GABPA, GJA1, GLB1, GLS, GPBAR1, GPER1, GSK3B, GSTM1, GSTM2, GSTP1, HAS2, HCRTR1, HDAC1, HDAC3, HDAC6, HIF1A, HK2, HMGCR, HMOX1, HPSE, HSD11B1, HSP90AA1, HSPA4, HSPA5, HSPB1, HTR1A, HTR2A, ICAM1, IFNG, IGF1R, IGF2, IGFBP3, IKBKB, IL10, IL1A, IL1B, IL2, IL25, IL33, IL4, IL6, INSR, IRAK4, IRF1
Column: medi-102-e35973-s011.docx-0-targets_name_2

Genes (50): ITGAL, ITGB1, JAK1, JAK2, JUN, JUNB, JUND, KCNJ1, KDR, KEAP1, LGALS3, LGALS9, MAP2K7, MAP3K5, MAPK1, MAPK10, MAPK14, MAPK3, MAPK8, MAPK9, MAPT, MCL1, MDM2, MDM4, MET, MIF, MME, MMP1, MMP13, MMP2, MMP3, MMP7, MMP9, MPO, MTNR1B, MTOR, MYC, NCF1, NCOA1, NFE2L2, NFKB1, NFKBIA, NLRP3, NMT1, NOS2, NOS3, NOX4, NPPA, NQO1, NR1I2
Column: medi-102-e35973-s011.docx-0-targets_name_3

Genes (50): NR1I3, NR3C1, NR3C2, NTRK1, OCLN, ODC1, OPRK1, P2RX7, P2RY12, PARP1, PCNA, PDCD1, PDE10A, PDE2A, PDE3A, PFKFB3, PGR, PIK3CA, PIK3CB, PIK3CD, PIK3CG, PIK3R1, PIM1, PKD2, PLAT, PLAU, PLK1, POLD1, PON1, PPARA, PPARD, PPARG, PPM1A, PRCP, PRKCA, PRKCB, PRKCQ, PTEN, PTGES, PTGS1, PTGS2, RAF1, RB1, RELA, REN, RET, RPL17, RPS6KA3, RUNX2, RXRA
Column: medi-102-e35973-s011.docx-0-targets_name_4

Genes (47): RPS6KA3, RUNX2, S1PR2, SELE, SELP, SERPINE1, SHBG, SIRT1, SLC2A1, SLC5A2, SLC6A11, SLC6A2, SLPI, SMO, SOCS3, SOD1, SOD3, SPHK1, SPHK2, SPP1, SQSTM1, SRC, SSTR4, ST6GAL1, STAT1, STAT3, TACR1, TACR3, TGFB1, TGM2, THBD, TLR4, TLR9, TNF, TNFRSF10B, TNFRSF11B, TNFRSF1B, TP53, TREM2, TRPV1, TTR, UGCG, VCAM1, VDR, VEGFA, XDH, XIAP
Column: medi-102-e35973-s011.docx-0-targets_name_5

Genes (588): A1CF, A2M, AAAS, ABCA1, ABCA4, ABCB1, ABCC11, ABCC2, ABCC3, ABCC4, ABCC5, ABCC6, ABCC8, ABCC9, ABCF1, ABCG1, ABCG2, ABHD6, ABO, ACACA, ACAD8, ACADM, ACADS, ACAN, ACE, ACKR3, ACOT7, ACOXL, ACP1, ACP5, ACR, ACSBG1, ACTA2, ACTB, ACTBL2, ACTG1, ACTG2, ACTN1, ACVR2A, ADA, ADA2, ADAD1, ADAM10, ADAM11, ADAM15, ADAM17, ADAM8, ADAMTS12, ADAMTS3, ADAMTS4, ADAMTS5, ADAMTS7, ADAMTS9, ADAR, ADARB1, ADCYAP1R1, ADGRE2, ADGRE5, ADGRG1, ADI1, ADIPOQ, ADIPOR1, ADIPOR2, ADK, ADM, ADORA2A, ADORA3, ADRA1A, ADRA2B, ADRB2, ADRB3, ADRM1, ADSL, AFF1, AFF3, AFP, AGBL2, AGBL3, AGER, AGPAT1, AGT, AGTR1, AGTR2, AGXT2, AHI1, AHNAK, AHR, AHSA1, AHSG, AICDA, AIF1, AIFM2, AIM2, AIMP1, AIMP2, AIRE, AKAP12, AKIRIN2, AKR1D1, AKT1, AKT2, ALB, ALCAM, ALDH16A1, ALDH1A1, ALDH1A2, ALDH1A3, ALDH2, ALOX12, ALOX15, ALOX5, ALOX5AP, ALPK1, ALPL, ALPP, ALX4, AMACR, AMD1, AMH, AMOT, AMPD1, AMPD2, ANG, ANGPT1, ANGPT2, ANGPTL4, ANK1, ANKH, ANKRD55, ANO8, ANP32B, ANPEP, ANXA1, ANXA2, ANXA3, ANXA4, ANXA5, ANXA6, AOC1, AP2S1, AP5B1, APAF1, APC, APCS, APLN, APOA1, APOA2, APOB, APOBEC3C, APOE, APOL6, APOM, APP, APRT, AQP1, AQP9, AR, ARC, ARCN1, AREG, ARG1, ARG2, ARHGAP24, ARHGEF2, ARHGEF25, ARHGEF5, ARHGEF7, ARID5B, ARK2N, ARL15, ARMH1, ARPC1A, ARRB1, ARRB2, ASAH1, ASB15, ASCC1, ASF1A, ASIC1, ASIC3, ASIP, ASPA, ASPM, ASPN, ASPSCR1, ASRGL1, ATAT1, ATF2, ATF3, ATF6B, ATF7IP, ATG16L1, ATG5, ATIC, ATM, ATN1, ATOH1, ATP1A1, ATP1A4, ATP6V1G1, ATP6V1G2, ATP6V1H, ATP7A, ATP7B, ATR, ATRIP, ATRNL1, ATXN2, AURKA, AZGP1, B3GAT1, B3GNT2, B3GNT9, B4GALT1, B4GALT7, BABAM2, BACE2, BACH2, BAG6, BAIAP2, BAIAP2L1, BAK1, BANK1, BANP, BATF, BAX, BAZ1B, BBC3, BCAS3, BCHE, BCKDHA, BCL2, BCL2A1, BCL2L1, BCL2L11, BCL2L12, BCL2L15, BCL3, BCL6, BCL7B, BCR, BCS1L, BDKRB2, BDNF, BECN1, BEST1, BET1, BGLAP, BGN, BHLHE41, BIRC2, BIRC3, BIRC5, BLK, BMAL1, BMAL2, BMP10, BMP2, BMP4, BMP5, BMP6, BMS1, BMX, BPI, BRAF, BRD1, BRD2, BRD3, BRD4, BRS3, BSG, BTG3, BTK, BTLA, BTN1A1, BTNL2, C1QTNF3, C1QTNF6, C2, C3, C3AR1, C4A, C4B, C4B_2, C5, C5AR1, C6orf47, C9orf72, CA1, CA2, CA3, CABIN1, CACNA1S, CALCRL, CALD1, CALHM6, CALM1, CALM2, CALM3, CALR, CAMKMT, CAMP, CAPG, CAPRIN1, CARD8, CARD9, CARMIL1, CASC3, CASP1, CASP10, CASP12, CASP3, CASP5, CASP7, CASP8, CASP9, CASR, CAST, CASTOR1, CAT, CAV1, CAV2, CAVIN2, CBLIF, CBLL2, CCDC134, CCDC88C, CCHCR1, CCK, CCKBR, CCL1, CCL11, CCL13, CCL14, CCL17, CCL18, CCL19, CCL2, CCL20, CCL21, CCL22, CCL23, CCL24, CCL25, CCL26, CCL27, CCL28, CCL3, CCL3L1, CCL4, CCL4L1, CCL4L2, CCL5, CCL7, CCL8, CCN1, CCN2, CCN4, CCN5, CCN6, CCNB1, CCND1, CCNG2, CCR1, CCR10, CCR2, CCR3, CCR4, CCR5, CCR6, CCR7, CCR9, CCRL2, CCT3, CD109, CD14, CD160, CD163, CD19, CD1C, CD1D, CD2, CD209, CD22, CD226, CD244, CD247, CD248, CD27, CD274, CD276, CD28, CD2AP, CD34, CD36, CD38, CD3E, CD4, CD40, CD40LG, CD44, CD46, CD47, CD48, CD5, CD55, CD58, CD59, CD6, CD63, CD68, CD69, CD70, CD74, CD79A, CD80, CD82, CD83, CD84, CD86, CD8A, CD9, CD93, CDA, CDAN1, CDC42, CDC42EP1, CDC42EP3, CDC73, CDCA5, CDCP1, CDH11, CDK1, CDK2, CDK2AP2, CDK4, CDK5R1, CDK5RAP2, CDK6, CDK7, CDKAL1, CDKN1A, CDKN1B, CDKN2A, CDKN2C, CDKN2D, CDKN3, CDSN, CEACAM8, CEBPB, CEBPD, CELF2, CEMIP, CENPE, CEP70, CEP89, CFAP20DC, CFB, CFDP1, CFH, CFLAR, CFTR, CGA, CGAS, CHAT, CHD7, CHEK2, CHGA, CHI3L1, CHID1, CHN2, CHP1, CHRM3, CHRNA7, CHST3, CHST4, CHUK, CIAO1, CIAO3, CIB1, CIC, CIITA, CILP, CIP2A, CIRBP, CISH, CIZ1, CLCNKB, CLDN1, CLDN4, CLDN6, CLDN7, CLEC10A, CLEC12A, CLEC16A, CLEC1B, CLEC4A, CLEC4E, CLEC5A, CLEC6A, CLEC7A, CLIC1, CLN8, CLNK, CLOCK, CLSTN2, CLTA, CLU, CLYBL, CMKLR1, CNIH2, CNN2, CNR1, CNR2, CNTFR, CNTN2, CNTN5, CNTRL, COASY, COG2, COG6, COL11A2, COL12A1, COL18A1, COL1A1, COL1A2, COL2A1, COL4A1, COL4A5, COL9A2, COLQ, COMMD1, COMP, CORIN, COTL1, COX5A, COX8A, CP, CPA1, CPA4, CPAP, CPB1, CPB2, CPOX, CPQ, CR1, CR2, CRABP1, CRABP2, CREB1, CREB3, CREBBP, CREBRF, CREG1, CRH, CRHR1, CRHR2, CRIP3, CRISP2, CRISP3, CRK, CRKL, CRP, CRYGD, CSE1L, CSF1, CSF1R, CSF2, CSF2RA, CSF3, CSF3R, CSK, CSMD3, CSNK1E, CSNK2B, CSRP3, CST3, CST7, FLVCR2, HMCN1, LRP6, MT-CO1, MT-CO2, PPP1R12C, PRPS1, QTGAL, SEC23B, SPATA31H1
Column: medi-102-e35973-s010.docx-0-Targets_name

Genes (555): CSTF3, CTH, CTHRC1, CTIF, CTLA4, CTNNB1, CTRB1, CTSB, CTSC, CTSD, CTSK, CTSL, CTSS, CUL1, CUL5, CUX1, CUX2, CX3CL1, CX3CR1, CXCL1, CXCL10, CXCL11, CXCL12, CXCL13, CXCL16, CXCL2, CXCL3, CXCL5, CXCL6, CXCL8, CXCL9, CXCR1, CXCR2, CXCR3, CXCR4, CXCR5, CXCR6, CYB5A, CYBA, CYBB, CYCS, CYLD, CYP17A1, CYP19A1, CYP1A1, CYP1A2, CYP21A2, CYP26A1, CYP26B1, CYP2B6, CYP2C19, CYP2C8, CYP2D6, CYP2E1, CYP2R1, CYP3A4, CYP3A5, CYP4F3, CYP4V2, CYP7A1, CYP7B1, CYRIB, CYSLTR1, DARS2, DAXX, DBP, DBR1, DCC, DCDC2C, DCK, DCLK3, DCLRE1C, DCTN4, DCTN6, DDA1, DDAH1, DDAH2, DDIT4, DDR1, DDR2, DDX39A, DDX39B, DDX6, DECR1, DEDD, DEF6, DEFA1, DEFA3, DEK, DENND1A, DGKQ, DHCR7, DHFR, DHODH, DHX16, DHX32, DHX40, DICER1, DKK1, DKK2, DKK3, DLEU7, DLG2, DLL1, DMD, DNAH8, DNAJA2, DNAJB1, DNAJB4, DNAJB6, DNAJC14, DNASE1, DNASE1L3, DNASE2, DNER, DNM1L, DNMT1, DNMT3B, DNTT, DOCK2, DOT1L, DPEP1, DPP4, DR1, DRD2, DRD5, DSPP, DST, DUSP1, DUSP2, DUSP22, DUSP8, DVL2, DYRK1A, E2F2, EBAG9, EBF3, EBI3, EBNA1BP2, EBP, EDN1, EDNRA, EDNRB, EFEMP1, EFEMP2, EFHC2, EFNB1, EFNB2, EGF, EGFL8, EGFR, EGLN1, EGR1, EGR2, EHMT1, EHMT2, EIF2AK2, EIF4E, EIF4EBP1, EIF4G1, ELANE, ELAVL1, ELAVL2, ELF3, ELK3, ELMO1, ELN, EMCN, EMD, ENG, ENGASE, ENHO, ENO1, ENOX1, ENPP1, ENPP2, ENTPD1, EOMES, EPAS1, EPB41L5, EPB42, EPHA1, EPHA3, EPHB1, EPHB2, EPO, ERAP2, ERBB2, ERBB3, ERCC2, EREG, ERG, ERICH1, ERV3-1, ESR1, ESR2, ESRRB, ETFA, ETS1, ETS2, EXOC4, EXOSC1, EXT1, EZH2, F10, F2, F2R, F2RL1, F3, F5, F9, FABP5, FADD, FADS1, FADS2, FAM107A, FAM167A, FAM53A, FAM53B, FAP, FAS, FASLG, FAT1, FBL, FBXO2, FBXO22, FBXW8, FCER2, FCGR1A, FCGR2A, FCGR2B, FCGR2C, FCGR3A, FCGR3B, FCGRT, FCN1, FCN2, FCRL3, FCRL4, FCRLA, FGB, FGD1, FGF1, FGF13, FGF2, FGF21, FGF23, FGF4, FGF7, FGF9, FGFR1, FGFR2, FGFR3, FHL1, FHL2, FHL5, FIP1L1, FKBP5, FLACC1, FLG, FLNA, FLNB, FLT1, FLT3, FLT3LG, FLT4, FMR1, FN1, FNDC4, FOLR1, FOLR2, FOS, FOSB, FOSL1, FOXA2, FOXC1, FOXJ1, FOXJ3, FOXO1, FOXO3, FOXO4, FOXP1, FOXP3, FPGS, FPR1, FPR2, FRK, FRZB, FSCN1, FST, FSTL1, FSTL3, FSTL4, FTL, FTO, FURIN, FUT4, FXYD2, G0S2, G3BP1, G6PC1, GAB2, GABBR1, GABBR2, GABPA, GAD2, GADD45A, GADD45B, GADD45GIP1, GALNT18, GALNT3, GAPDH, GARS1, GART, GAS6, GAST, GATA1, GATA2, GATA3, GATA4, GC, GCFC2, GCG, GCH1, GCHFR, GCK, GCKR, GCLC, GCM2, GDAP1, GDE1, GDF11, GDF15, GDF2, GDF5, GDNF, GDPD5, GEM, GFRA1, GGCT, GGH, GGT1, GGT6, GGTLC1, GGTLC3, GH1, GHRH, GHRL, GHSR, GIN1, GIT2, GJA1, GLB1, GLCCI1, GLI1, GLI2, GLP1R, GLRA3, GLS, GNA11, GNA12, GNAQ, GNB3, GNL1, GNS, GORASP1, GP6, GPANK1, GPATCH8, GPBAR1, GPC1, GPC5, GPER1, GPI, GPLD1, GPN1, GPR15, GPR3, GPR39, GPR42, GPR65, GPRC5A, GPSM3, GPT, GPX1, GRAP2, GRB2, GREM1, GRHL3, GRIA1, GRIK4, GRK1, GRK2, GRK5, GRK6, GRN, GRP, GRPR, GSDMB, GSDME, GSK3B, GSN, GSTK1, GSTM1, GSTM2, GSTP1, GSTT1, GTF2H1, GTF2I, GTF2IRD1, GTF3C2, GUSB, GYS1, GZMA, GZMB, GZMM, H1-2, H1-6, H2AC1, H2AC4, H2AC6, H2BC1, H2BC12L, H2BC4, H3C2, H4C1, H4C11, H4C12, H4C13, H4C14, H4C15, H4C2, H4C3, H4C4, H4C5, H4C6, H4C8, H4C9, HAGH, HAMP, HAPLN1, HARS1, HARS2, HAS1, HAS3, HAVCR1, HAVCR2, HCLS1, HCRTR1, HDAC1, HDAC3, HDAC4, HDAC5, HDAC6, HDAC9, HDC, HDGF, HECTD4, HES1, HESX1, HEXA, HEXB, HFE, HGF, HHIP, HIF1A, HIP1, HIPK2, HIVEP3, HK1, HK2, HLA-A, HLA-B, HLA-C, HLA-DMA, HLA-DMB, HLA-DOA, HLA-DOB, HLA-DPA1, HLA-DPB1, HLA-DQA1, HLA-DQA2, HLA-DQB1, HLA-DQB2, HLA-DQB3, HLA-DRA, HLA-DRB1, HLA-DRB3, HLA-DRB4, HLA-DRB5, HLA-E, HLA-G, HLF, HMGA2, HMGB1, HMGCR, HMMR, HMOX1, HNF1A, HNF1B, HNF4G, HNRNPA2B1, HNRNPC, HNRNPDL, HOOK1, HOOK2, HOXB2, HOXC6, HOXD10, HOXD11, HOXD13, HOXD4, HOXD9, HP, HPGDS, HPN, HPRT1, HPSE, HRAS, HRG, HRH4, HSD11B1, HSD11B2, HSD17B6, HSD17B8, HSP90AA1, HSP90B1, HSPA14, HSPA1A, HSPA1B, HSPA1L, HSPA4, HSPA5, HSPA8, HSPB1, HSPB2, HSPB3, HSPB8, HSPBP1, HSPD1, HTD2, HTR1A, HTR2A, HTRA1, HYAL2, IAPP, LDHD, LMNA, LOC102724197, PFKM, PRPS1, REN, RIGI, SEC61A1, UMOD
Column: medi-102-e35973-s010.docx-0-Targets_name_1

Genes (448): BLTP1, IBTK, ICA1, ICAM1, ICAM3, ICOS, ICOSLG, ID1, IDO1, IDO2, IER3, IFI16, IFI27, IFI35, IFI44, IFI44L, IFIH1, IFIT1, IFIT2, IFNA1, IFNA13, IFNB1, IFNG, IFNGR1, IFNGR2, IFNL1, IFNL2, IFNLR1, IFT172, IGF1, IGF1R, IGF2, IGFBP1, IGFBP3, IGFBP4, IGFBP5, IGFBP6, IGFBP7, IGH, IGLON5, IKBKB, IKBKE, IKZF2, IKZF3, IL10, IL10RA, IL10RB, IL11, IL11RA, IL12A, IL12B, IL12RB1, IL12RB2, IL13, IL15, IL15RA, IL16, IL17A, IL17B, IL17D, IL17F, IL17RA, IL17RC, IL17RD, IL18, IL18BP, IL18R1, IL18RAP, IL19, IL1A, IL1B, IL1R1, IL1R2, IL1RAP, IL1RAPL1, IL1RN, IL2, IL20, IL20RA, IL20RB, IL21, IL21R, IL22, IL22RA1, IL23A, IL23R, IL24, IL25, IL26, IL27, IL27RA, IL2RA, IL2RB, IL2RG, IL3, IL32, IL33, IL34, IL36B, IL37, IL38, IL4, IL4I1, IL4R, IL5, IL5RA, IL6, IL6R, IL6ST, IL7, IL7R, IL9, IL9R, ILF3, IMPACT, INHBA, INHBC, INHBE, INPP5D, INPP5K, INS, INSR, INSRR, INTS4, IP6K3, IRAK1, IRAK2, IRAK3, IRAK4, IRF1, IRF3, IRF4, IRF5, IRF8, IRS1, IRX1, IRX5, ISG15, ISG20, ISL1, ISYNA1, ITCH, ITGA1, ITGA2, ITGA2B, ITGA4, ITGA5, ITGA6, ITGA9, ITGAE, ITGAL, ITGAM, ITGAV, ITGAX, ITGB1, ITGB2, ITIH1, ITIH4, ITPR2, ITPR3, ITSN1, IVNS1ABP, JAG1, JAK1, JAK2, JAK3, JAM2, JAM3, JAZF1, JTB, JUN, JUNB, JUND, KANK4, KAT2A, KAT5, KAT7, KCNA4, KCNIP3, KCNJ1, KCNMA1, KCNQ1, KDM6A, KDM6B, KDR, KEAP1, KHDRBS1, KHSRP, KIDINS220, KIF26B, KIF5A, KIFBP, KIR2DL1, KIR2DL2, KIR2DL3, KIR2DL5A, KIR2DL5B, KIR2DS1, KIR2DS2, KIR2DS3, KIR2DS4, KIR2DS5, KIR3DL1, KIR3DL2, KIR3DS1, KIT, KITLG, KL, KLF12, KLF2, KLF4, KLF6, KLK1, KLK3, KLRB1, KLRC1, KLRC2, KLRC4-KLRK1, KLRD1, KLRK1, KMT2A, KNG1, KPNA1, KPNA2, KRIT1, KRT13, KRT16, KRT20, KRT5, KRT7, KRT8, KRTAP5-9, KRTCAP3, KYNU, LAG3, LAIR1, LAIR2, LAMA3, LAMP3, LAMTOR2, LANCL1, LARS1, LARS2, LAT, LATS2, LBH, LBP, LBR, LCAT, LCE3B, LCE3C, LCK, LCN2, LDHD, LDLR, LECT2, LEP, LGALS1, LGALS2, LGALS3, LGALS3BP, LGALS8, LGALS9, LHFPL3, LHX2, LIF, LIFR, LIG4, LILRA1, LILRA2, LILRA3, LILRB1, LILRB2, LILRB3, LINC02210-CRHR1, LMLN, LMNA, LNPEP, LOC102723407, LOC102724197, LOC102724334, LOC102724971, LOC102725035, LOC105379528, LOC107987462, LONP1, LOX, LOXL2, LPA, LPAR1, LPAR2, LPAR3, LPIN2, LRAT, LRG1, LRIG1, LRIT1, LRP1, LRP2, LRP5, LRP6, LRPAP1, LRPPRC, LRRC18, LRRC31, LSP1, LST1, LTA, LTB, LTB4R, LTB4R2, LTBR, LVRN, LY6G5B, LY6G5C, LY6G6C, LY6G6D, LY6G6F, LY96, LYVE1, LYZ, MAB21L2, MACIR, MACROD1, MAF, MAGEE1, MAGI3, MAL, MALT1, MANF, MAP1LC3A, MAP1LC3B, MAP2K1, MAP2K4, MAP2K7, MAP3K11, MAP3K2, MAP3K3, MAP3K4, MAP3K5, MAP3K7, MAP4K2, MAP4K3, MAPK1, MAPK10, MAPK13, MAPK14, MAPK3, MAPK6, MAPK8, MAPK9, MAPT, MARCHF1, MARCKS, MARCO, MARF1, MARK1, MARK2, MASP1, MASP2, MAST3, MBD2, MBD4, MBL2, MBNL1, MBP, MCAM, MCCD1, MCL1, MDC1, MDGA2, MDK, MDM2, MDM4, MECOM, MECP2, MEFV, MEN1, MEPE, MERTK, MET, METTL3, MFAP1, MFAP4, MFN2, MGARP, MGAT5, MIA, MIA3, MIB1, MICA, MICB, MIF, MINDY4, MIP, MITF, MKI67, MLXIP, MLXIPL, MME, MMEL1, MMP1, MMP10, MMP12, MMP13, MMP14, MMP15, MMP16, MMP17, MMP19, MMP2, MMP20, MMP25, MMP3, MMP7, MMP8, MMP9, MMRN1, MNAT1, MOBP, MOG, MOK, MON2, MOS, MPG, MPIG6B, MPO, MPP1, MPV17, MRC1, MRE11, MRPL17, MRPL33, MS4A1, MSC, MSH2, MSH3, MSH5, MSH6, MSI1, MSMB, MSRA, MST1, MTR, MUC1, NAA10, RPS19, SLC60A2
Column: medi-102-e35973-s010.docx-0-Targets_name_2

Genes (585): CDSN, COL6A1, COXFA4L2, CX3CL1, DNAJB11, GNE, MSTN, MT-ND1, MT1B, MTA1, MTDH, MTF1, MTHFR, MTMR3, MTNR1B, MTOR, MTR, MTRR, MTTP, MTX1, MUC1, MUC17, MUC2, MUC22, MUC3A, MUC3B, MUC4, MUC5AC, MUC5B, MUCL3, MUL1, MUTYH, MX1, MYBBP1A, MYC, MYCN, MYD88, MYDGF, MYO18B, MYO9B, N4BP1, NAA25, NADSYN1, NAF1, NALCN, NAMPT, NAT10, NAT2, NAT8, NAV2, NBN, NCAM1, NCF1, NCF2, NCF4, NCKIPSD, NCOA1, NCOA3, NCOA5, NCOR1, NCR3, NDST1, NDUFA13, NDUFA7, NDUFS3, NEBL, NECAB2, NEDD9, NELFCD, NELFE, NELL1, NEU1, NEU3, NFAT5, NFATC1, NFATC2, NFE2L2, NFIA, NFIL3, NFKB1, NFKBIA, NFKBIB, NFKBIE, NFKBIL1, NFYA, NGF, NHS, NIPAL1, NKAP, NKAPL, NKX2-1, NLRC3, NLRC5, NLRP1, NLRP2, NLRP3, NLRP6, NLRX1, NME1, NMNAT3, NMT1, NNAT, NOD1, NOD2, NONO, NOS1, NOS2, NOS3, NOTCH1, NOTCH2, NOTCH3, NOTCH4, NOX4, NPAS2, NPC2, NPPA, NPPB, NPSR1, NQO1, NR1I2, NR1I3, NR1I4, NR2C2, NR2F1, NR3C1, NR4A1, NR4A2, NR4A3, NRBP1, NRG4, NRM, NRP1, NRSN1, NRXN2, NT5C2, NT5E, NTN1, NTRK1, NUCB2, NUDT11, NUDT17, NUMB, NUP35, NUP62, NUP88, NUP98, NXF1, NXPH4, OAZ1, OCLN, ODC1, ODF1, OGG1, OLIG3, OLR1, OPN1LW, OPRK1, OR12D3, OR2AG1, OR2H2, OR5V1, ORAI1, ORC4, ORMDL3, OS9, OSCAR, OSCP1, OSM, OSMR, OVOL1, OXA1L, P2RX1, P2RX2, P2RX3, P2RX4, P2RX5, P2RX6, P2RX7, P2RY1, P2RY11, P2RY12, P2RY2, P4HB, PADI2, PADI3, PADI4, PADI6, PAEP, PAG1, PAK1, PAK3, PAM, PANK2, PAPOLA, PARD6A, PARP1, PARP2, PARP9, PAX5, PBOV1, PBX2, PCBP1, PCBP4, PCDH15, PCLAF, PCNA, PCNP, PCSK1, PCSK6, PCSK9, PCYT1A, PDC, PDCD1, PDCD1LG2, PDCD5, PDE10A, PDE1C, PDE2A, PDE3A, PDE4A, PDE4D, PDE7A, PDGFD, PDGFRA, PDGFRB, PDIA3, PDK1, PDLIM3, PDLIM7, PDPK1, PDPN, PDS5A, PDZK1, PEBP1, PECAM1, PELP1, PER2, PER3, PF4, PFKFB3, PFKM, PGBD1, PGF, PGK1, PGLYRP1, PGM1, PGR, PHACTR3, PHEX, PHF19, PHLDB1, PHRF1, PHTF1, PI3, PIEZO1, PIGR, PIK3CA, PIK3CB, PIK3CD, PIK3CG, PIK3R1, PIK3R2, PIK3R3, PIM1, PIM2, PIN1, PIR, PITX2, PIWIL1, PIWIL2, PIWIL4, PKD1, PKD2, PKD2L1, PKN1, PLA2G10, PLA2G1B, PLA2G2A, PLA2G4A, PLAAT4, PLAT, PLAU, PLAUR, PLB1, PLCG2, PLCL1, PLCL2, PLD1, PLD3, PLD4, PLEK, PLEKHM2, PLEKHO1, PLG, PLK1, PLK3, PLTP, PML, PNP, PNPLA2, POLD1, POLDIP2, POLG2, POLR3C, POMC, PON1, PON2, POSTN, POT1, POTEF, POTEM, POU1F1, POU2AF1, POU2F1, POU2F2, POU3F1, POU5F1, PPAN, PPAN-P2RY11, PPARA, PPARD, PPARG, PPARGC1B, PPBP, PPCDC, PPIA, PPIG, PPIL4, PPM1A, PPM1D, PPM1G, PPP1R10, PPP1R11, PPP1R15A, PPP1R1A, PPP1R2C, PPT2, PRAM1, PRAP1, PRCP, PRDM1, PRDM10, PRDM16, PRDM8, PRDX2, PRDX5, PRDX6, PRELP, PRF1, PRG4, PRKAG2, PRKCA, PRKCB, PRKCH, PRKCQ, PRKCZ, PRKG2, PRKN, PRL, PRMT1, PRMT5, PROC, PROM1, PROP1, PRORP, PRPS1, PRR12, PRRC2A, PRRT1, PRRT2, PRSS2, PRSS55, PRTFDC1, PRTN3, PSEN1, PSG5, PSIP1, PSMA4, PSMB5, PSMB6, PSMB8, PSMB9, PSMD12, PSMD7, PSMD9, PSMG1, PSORS1C1, PSTPIP1, PTBP1, PTCH1, PTEN, PTGER2, PTGER4, PTGES, PTGS1, PTGS2, PTH, PTHLH, PTK2, PTK2B, PTMA, PTN, PTPN11, PTPN14, PTPN2, PTPN22, PTPRC, PTPRD, PTPRJ, PTPRK, PTPRU, PTX3, PUF60, PXK, PYCARD, PYDC1, PYGM, QPCT, QPCTL, QRICH2, R3HDM2, RAB14, RAB27B, RAB40B, RAB8A, RABEP1, RABEPK, RABGEF1, RAC1, RAC2, RAD51B, RAF1, RAG1, RAG2, RAMP2, RAP1A, RAP2A, RAPH1, RARA, RARB, RARG, RARRES2, RASD1, RASGRP1, RASGRP2, RASL12, RAVER1, RB1, RBFOX1, RBM45, RBP2, RBP4, RBPJ, RCAN1, RCAN3, RCHY1, RCOR1, RDX, RECK, REG1A, REL, RELA, REM1, REN, RET, RETN, REV3L, REXO1, RFC1, RGCC, RGMB, RGS1, RGS12, RHBDF2, RHCE, RHO, RIMS2, RIPK1, RIPOR2, RIT2, RMC1, RMDN1, RMDN2, RMDN3, RNASE1, RNASE2, RNASE3, RNASEH2A, RNASEH2B, RNASEH2C, RNASET2, RNF115, RNF19A, RNF2, RNF5, RO60, ROBO1, ROBO3, ROPN1L, RORA, RORC, ROS1, RPL17, RPL17-C18orf32, RPL37A, RPP14, RPP21, RPS18, RPS19, RPS4X, RPS6KA3, RPS6KA4, RPS6KA5, RPS6KB1, RPS6KB2, RPSA, RRAS, RREB1, RRM2, RSBN1, RSPO2, RTKN2, RTL1, RUNX1, RUNX2, RXRA, RYR1, S100A1, S100A10, S100A11, S100A12, S100A4, S100A8, S100A9, S100B, S1PR1, S1PR2, S1PR3, SAA1, SAA2, SAA4, SAAL1, SACM1L, SAMD9, SAMHD1, SAPCD1, SAR1A, SARDH, SAT1, SATB2, SCD, SCD5, SCG2, SCGN, SCLY, SCO2, SDC1, SDC2, SDC3, SDC4, SDF2L1, SEC14L2, SEC61A1, SELE, SELENOS, SELL, SELP, SEMA3A, SEMA3C, SEMA4A, SEMA4D, SEMA6A, SEMA6B, SEMA7A, SENP1, SERPINA1, SERPINA3, SERPINB2, SERPINC1, SERPINE1, SERPINF1, SERPINF2, SERPINH1, SESN2, XPNPEP3
Column: medi-102-e35973-s010.docx-0-Targets_name_3

Genes (574): ABCG2, ACAT1, ADH1B, ALDOB, ALMS1, APOC3, B2M, BCAS1, BLTP3A, BPIFA2, CAPN1, CDC42BPG, CLDN16, CLTC, CRIPTO, CRIPTO3, CSH1, CSH2, EIF2AK3, ERCC8, ETV5, FABP2, FBP1, FUZ, GJA4, GNAS, HAS2, HBG1, HBG2, HMBS, HMGCL, HNF4A, HSPA9, IFNL3, KCNK3, KHK, MAOA, MPRIP, NCOR2, NR3C2, OIT3, PC, PERCC1, PHKA2, PHKG2, PLA2G7, PRPSAP1, PRPSAP2, PSPH, PSPN, RAPGEF5, RIDA, RIPK3, RRBP1, SARS2, SELENBP1, SERPINA5, SERPINF2, SERPINH1, SETD2, SETMAR, SF3B6, SFMBT1, SFRP1, SFRP2, SFRP4, SFRP5, SFTA2, SFTPA2, SFTPD, SGCA, SGCG, SGCZ, SGSM3, SH2B1, SH2B3, SH2D1A, SH3BP2, SH3BP4, SH3PXD2A, SHBG, SHCBP1, SHH, SHLD2, SIAE, SIGIRR, SIGLEC1, SIGLEC7, SIGLEC9, SIK1, SIPA1L3, SIRPA, SIRT1, SIRT6, SKIC2, SLAMF1, SLC11A1, SLC12A1, SLC12A3, SLC12A9, SLC13A3, SLC14A2, SLC16A3, SLC16A4, SLC16A9, SLC17A1, SLC17A2, SLC17A3, SLC17A4, SLC17A5, SLC17A6, SLC19A1, SLC20A1, SLC22A1, SLC22A11, SLC22A12, SLC22A2, SLC22A4, SLC22A5, SLC22A6, SLC22A7, SLC22A8, SLC22A9, SLC23A1, SLC25A12, SLC25A26, SLC28A2, SLC2A1, SLC2A3, SLC2A6, SLC2A9, SLC37A4, SLC38A1, SLC3A2, SLC40A1, SLC44A4, SLC46A1, SLC47A1, SLC4A1, SLC4A1AP, SLC52A1, SLC52A2, SLC5A2, SLC5A5, SLC5A6, SLC5A7, SLC5A8, SLC6A11, SLC6A2, SLC7A4, SLC7A5, SLC7A9, SLC8A3, SLCO1C1, SLCO6A1, SLIT3, SLPI, SLURP1, SMAD1, SMAD3, SMAD7, SMG1, SMG7, SMIM40, SMO, SMOX, SMPD1, SMR3A, SMS, SMTNL2, SMUG1, SNAI1, SNAI2, SNAPIN, SNCA, SNW1, SNX17, SOAT1, SOCS1, SOCS2, SOCS3, SOD1, SOD2, SOD3, SOST, SOX4, SOX5, SP1, SPA17, SPAG11A, SPAG11B, SPAG16, SPARC, SPATA2, SPESP1, SPHK1, SPHK2, SPHKAP, SPN, SPP1, SPR, SPRED2, SPRY1, SPRY2, SPSB1, SPTA1, SPTB, SPZ1, SQSTM1, SRC, SRF, SRGAP1, SRL, SRP54, SRSF11, SRY, SSB, SSRP1, SST, SSTR4, ST6GAL1, ST6GALNAC5, STAG1, STAT1, STAT3, STAT4, STAT5A, STAT5B, STAT6, STATH, STC2, STEAP4, STIM1, STING1, STRA6, STS, STXBP3, STXBP6, SUB1, SULT2A1, SUMO1, SUMO2, SUMO3, SUMO4, SUOX, SUPT20H, SYBU, SYNGAP1, SYNGR1, SYNM, SYT1, SYVN1, TAB2, TAC1, TAC4, TACR1, TACR2, TACR3, TADA1, TAGAP, TAGLN, TAL1, TAP1, TAP2, TAPBP, TARP, TAT, TAX1BP3, TBC1D9, TBCA, TBL2, TBPL1, TBX1, TBX21, TBX3, TBX5, TBXAS1, TCEA1, TCF19, TCF3, TCF7L2, TCN2, TCP11L1, TCTA, TEC, TEF, TEK, TEP1, TERF2, TERF2IP, TERT, TESPA1, TET1, TF, TFDP1, TFEB, TFF1, TFF2, TFF3, TFPI2, TG, TGFA, TGFB1, TGFB2, TGFB3, TGFBI, TGFBR1, TGIF1, TGM2, TH, THBD, THBS1, THEMIS, THNSL2, THOP1, THY1, TIA1, TICAM2, TIE1, TIGIT, TIMD4, TIMELESS, TIMP1, TIMP2, TIMP3, TINAGL1, TIPE2, TIRAP, TKTL1, TLE3, TLR1, TLR10, TLR2, TLR3, TLR4, TLR5, TLR7, TLR8, TLR9, TM7SF2, TMED2, TMED7, TMED7-TICAM2, TMEM147, TMEM158, TMEM171, TMEM179, TMEM187, TMEM235, TMEM60, TMPO, TMPRSS13, TMPRSS2, TMPRSS5, TNC, TNF, TNFAIP2, TNFAIP3, TNFRSF10A, TNFRSF10B, TNFRSF11A, TNFRSF11B, TNFRSF12A, TNFRSF13C, TNFRSF14, TNFRSF17, TNFRSF18, TNFRSF1A, TNFRSF1B, TNFRSF25, TNFRSF4, TNFRSF6B, TNFRSF8, TNFRSF9, TNFSF10, TNFSF11, TNFSF12, TNFSF12-TNFSF13, TNFSF13, TNFSF13B, TNFSF14, TNFSF15, TNFSF4, TNFSF9, TNIP1, TNIP3, TNNC1, TNNI3, TNPO3, TNXB, TP53, TP63, TP73, TPD52, TPH2, TPI1, TPMT, TPO, TPP1, TPPP, TPSAB1, TPST1, TPT1, TRA, TRAF1, TRAF3, TRAF3IP2, TRAF5, TRAF6, TRAP, TRB, TRD, TREH, TREM1, TREM2, TREX1, TRG, TRIM10, TRIM15, TRIM21, TRIM26, TRIM3, TRIM31, TRIM38, TRIM39, TRIM39-RPP21, TRIM40, TRIM46, TRIM54, TRPC1, TRPC5, TRPM2, TRPM3, TRPS1, TRPV1, TRPV2, TRPV4, TSBP1, TSC22D3, TSLP, TSPAN5, TSPO, TTC38, TTN, TTR, TXN, TXNDC5, TXNIP, TXNRD1, TYK2, TYMP, TYMS, TYRO3, TYROBP, TYRP1, UBASH3A, UBASH3B, UBE2L3, UBE2N, UBE2Q2, UBL5, UBTF, UCN, UCN2, UCN3, UCP2, UGCG, UGT1A1, UGT1A10, UGT1A4, UGT1A6, UGT1A7, UGT1A8, UHRF1, UMOD, UNC5B, UNC5C, UNG, UPK3B, UQCC2, UQCRFS1, URI1, USO1, USP18, UTRN, UTS2R, VARS1, VARS2, VAV1, VCAM1, VDAC1, VDR, VEGFA, VEGFC, VEGFD, VIL1, VIM, VIP, VIPR1, VPREB1, VPS37C, VPS51, VPS52, VSIG4, VSTM1, VTCN1, VTN, VWA7, VWF, WARS1, WARS2, WDFY4, WDHD1, WDR1, WDR11, WDR26, WDR27, WDR72, WHR1, WIF1, WNK1, WNT1, WNT10B, WNT16, WNT3, WNT3A, WNT5A, WNT5B, WRN, XBP1, XCL1, XDH, XIAP, XPNPEP3, XPR1, XRCC1, XRCC4, YAP1, YME1L1, YWHAZ, YY1, ZAP70, ZBTB16, ZBTB38, ZBTB7A, ZC3H12A, ZC3HC1, ZCCHC2, ZDHHC2, ZFP36, ZFP42, ZFYVE9, ZGLP1, ZKSCAN4, ZMYM3, ZMYM6, ZNF175, ZNF292, ZNF302, ZNF334, ZNF365, ZNF391, ZNF423, ZNF469, ZNF512, ZNF513, ZNF518B, ZNF595, ZNF644, ZNF679, ZNRD2, ZPBP2, ZSCAN26, ZSCAN31
Column: medi-102-e35973-s010.docx-0-Targets_name_4

Genes (104): ABCB1, ABCB11, ABCC2, ABCG2, ABCG5, ABCG8, ABL1, ACAA2, ACACA, ACE, ACHE, ACP3, ADAMTS4, ADCY1, ADCY2, ADIPOQ, ADORA1, ADORA2A, ADORA2B, ADORA3, ADRA1A, ADRA1B, ADRA1D, ADRA2A, ADRA2B, ADRA2C, ADRB1, ADRB2, ADRB3, AGL, AHR, AHSA1, AKR1B1, AKR1C3, AKT1, ALDH2, ALK, ALOX5, ALOX5AP, AMD1, AMY1A, APOE, APP, AR, ASAH1, ATP5F1B, AVPR1A, BACE1, BACE2, BAK1, BATF2, BAX, BCHE, BCL2, BCL2L1, BIRC5, BMP2, BRAF, CA12, CA14, CA2, CA3, CA4, CA7, CA9, CACNA1H, CALM3, CAMK2G, CASP14, CASP3, CASP7, CASP8, CASP9, CASR, CAT, CAV1, CCL2, CCNA2, CCNB1, CCNC, CCND1, CCNE1, CCR1, CCR8, CD40LG, CDC25A, CDC25B, CDC7, CDK1, CDK2, CDK4, CDK5R1, CDK8, CDK9, CDKN1A, CDKN2A, CFD, CHEK1, CHEK2, CHRM1, CHRM2, CHRM3, CHRM4, CHRM5
Column: medi-102-e35973-s009.docx-0-Targets_name

Genes (102): CHRNA2, CHRNA7, CHUK, CLDN1, CLDN4, CLK1, CLK2, CLK3, CLK4, CNR1, CNR2, COL1A1, COL2A1, COL3A1, CREB1, CRHR1, CRP, CSK, CTSD, CXCL10, CXCL11, CXCL2, CXCL8, CXCR1, CXCR3, CYP11B1, CYP11B2, CYP19A1, CYP1A1, CYP1A2, CYP1B1, CYP24A1, CYP2C9, CYP3A4, CYP51A1, DCAF5, DDOST, DHCR24, DIO1, DLG4, DPEP1, DPP4, DPP7, DRD1, DRD2, DRD3, DRD4, DRD5, DUOX2, DUSP1, DUSP3, DYRK1A, E2F1, E2F2, EGF, EGFR, EGLN1, EGLN2, EGLN3, EIF2AK3, EIF6, ELK1, EPHB4, EPHX1, EPHX2, ERBB2, ERBB3, ERN1, ESR1, ESR2, F10, F2, F3, F7, FDFT1, FGF1, FGF2, FGFR1, FLG, FLT1, FLT3, FN1, FOS, FOSL1, FOSL2, FUCA1, FUCA2, GAA, GABBR1, GABPA, GABRA1, GABRA2, GABRA5, GABRB3, GANAB, GANC, GBA1, GBA2, GJA1, GLA, GLB1, GLS
Column: medi-102-e35973-s009.docx-0-Targets_name_1

Genes (101): GPBAR1, GPER1, GRIA2, GRIN2A, GRM1, GRM5, GSK3B, GSTA2, GSTM1, GSTM2, GSTP1, HAO1, HAS2, HCRTR1, HCRTR2, HDAC1, HDAC10, HDAC11, HDAC3, HDAC6, HDAC8, HERC5, HIF1A, HK2, HMGCR, HMOX1, HPSE, HRH1, HRH2, HSD11B1, HSD17B3, HSD3B1, HSD3B2, HSF1, HSP90AA1, HSPA4, HSPA5, HSPB1, HTR1A, HTR2A, HTR2B, HTR3A, IARS1, ICAM1, ICMT, IFNG, IGF1R, IGF2, IGFBP3, IKBKB, IL10, IL1A, IL1B, IL2, IL25, IL33, IL4, IL6, INSR, IRAK4, IRF1, ITGAL, ITGB1, ITGB7, JAK1, JAK2, JUN, JUNB, JUND, KCNH2, KCNJ1, KDR, KEAP1, KIF11, KRT1, KRT10, KRT14, LGALS3, LGALS9, LHCGR, LIMK1, LIPG, LRRK2, LTA4H, MAOB, MAP2, MAP2K7, MAP3K14, MAP3K5, MAPK1, MAPK10, MAPK14, MAPK3, MAPK8, MAPK9, MAPKAPK2, MAPT, MCHR1, MCL1, MDM2, MDM4
Column: medi-102-e35973-s009.docx-0-Targets_name_2

Genes (103): MET, MGAM, MIF, MME, MMP1, MMP13, MMP2, MMP3, MMP7, MMP9, MPO, MTNR1A, MTNR1B, MTOR, MYC, NCF1, NCOA1, NCOA2, NEK1, NFE2L2, NFKB1, NFKBIA, NKX3-1, NLRP3, NMT1, NOS2, NOS3, NOX4, NPEPPS, NPPA, NPY1R, NQO1, NR1H2, NR1H3, NR1H4, NR1I2, NR1I3, NR3C1, NR3C2, NTRK1, NUF2, OCLN, ODC1, OPRD1, OPRK1, OPRM1, P2RX7, P2RY12, PARP1, PCNA, PCOLCE, PCP4, PDCD1, PDE10A, PDE11A, PDE2A, PDE3A, PDE3B, PDE4B, PDE5A, PFKFB3, PGR, PI4KB, PIK3C3, PIK3CA, PIK3CB, PIK3CD, PIK3CG, PIK3R1, PIM1, PKD2, PKIA, PKN2, PLAA, PLAT, PLAU, PLK1, POLD1, PON1, POR, PPARA, PPARD, PPARG, PPM1A, PPP3CA, PRCP, PRKAA1, PRKAA2, PRKAB1, PRKACA, PRKCA, PRKCB, PRKCD, PRKCG, PRKCQ, PRKDC, PRSS1, PSMD3, PTAFR, PTEN, PTGER3, PTGES, PTGFR
Column: medi-102-e35973-s009.docx-0-Targets_name_3

Genes (101): PTGER3, PTGES, PTGFR, PTGS1, PTGS2, PTPN1, PTPN6, PYGL, RAF1, RASA1, RASSF1, RB1, RELA, REN, RET, ROCK1, ROCK2, RPL17, RPS6KA3, RUNX1T1, RUNX2, RXRA, RXRB, S1PR2, SCN5A, SCN9A, SELE, SELP, SERPINE1, SERTAD1, SHBG, SI, SIGMAR1, SIRT1, SLC10A2, SLC2A1, SLC2A4, SLC5A2, SLC6A1, SLC6A11, SLC6A13, SLC6A2, SLC6A3, SLC6A4, SLPI, SMO, SMYD2, SOCS3, SOD1, SOD3, SP7, SPHK1, SPHK2, SPP1, SQLE, SQSTM1, SRC, SREBF1, SREBF2, SSTR1, SSTR2, SSTR3, SSTR4, SSTR5, ST6GAL1, STAT1, STAT3, STK11, SULT1E1, TACR1, TACR3, TBXA2R, TBXAS1, TGFB1, TGM2, THBD, TIGAR, TLR4, TLR9, TNF, TNFAIP6, TNFRSF10B, TNFRSF11B, TNFRSF1B, TOP1, TOP2A, TP53, TREM2, TRPV1, TTR, TYR, UGCG, UQCRB, VCAM1, VDR, VEGFA, WDR7, WEE1, XDH, XIAP, YES1
Column: medi-102-e35973-s009.docx-0-Targets_name_4

Paper: PMC10681393
